Paper: PMC6900352
Source: Rummagene, which extracts columns of genes from supplementary tables. Genes are given as human symbols even where the study used another organism, and not in the table's order.

Column: ott-12-10597.nxml--Biomarkers
Caption: CD117 aptamer-methotrexate (MTX) complexes, CD123-aptamer-mediated targeted drug train (TDT), and human OX40 (hOX40) aptamer (**Table 1**)  The Potential Application of Leukemic BiomarkersCD20PTK-7CD33CD34Siglec-5CD38CD44CD47CD117CD123OX40
Genes (8): CD34, CD44, KIT, CD47, TNFRSF4, CD38, CD33, IL3RA
